Paper: PMC7241832 (part 3 of 3)
Source: Rummagene, which extracts columns of genes from supplementary tables. Genes are given as human symbols even where the study used another organism, and not in the table's order.

Column: pgen.1008786.s009.xlsx-Sheet1-Gene
Caption: **S5 Table**  Significant differential ASE genes between M0 and M1 samples.We detected 582 significant differential ASE genes (FDR adjusted P < 0.05) between M0 and M1 macrophage samples.(XLSX)  Click here for additional data file
Genes (567): AAK1, ABCC4, ABCD4, ABCF2, ABHD16A, ABL2, ACAA2, ACAP2, ACOX1, ADA, ADAM17, ADH5, AGTRAP, AHSA1, AIMP2, AK3, AKT1, AKT2, ALAD, ALG2, AMFR, ANAPC16, ANKFY1, ANKRD10, ANKRD17, ANXA5, AP2B1, AP4B1, APP, ARAP1, ARHGAP22, ARLN, ARSA, ASCC3, ATG4B, ATP2A3, ATP5PD, ATP6V1E1, ATR, B3GNT2, B4GALT1, BACH1, BAG6, BAZ1B, BCAT1, BCL9L, BID, BLVRA, BNIP3L, BPNT2, BRMS1, BSG, BST2, BTBD10, BTG1, C1RL, C3AR1, CALM3, CAMK1, CANX, CARD8, CASP8, CBX1, CBX4, CCDC69, CCL2, CCL22, CCL3, CCL4, CCL7, CCND3, CCNL1, CCNYL1, CD164, CD226, CD247, CD300E, CD44, CD59, CD68, CD69, CELF1, CEP20, CERS2, CGAS, CHFR, CHLSN, CISH, CITED2, CLIP1, CLMN, CLU, CMKLR1, CNOT4, COA1, COG3, COMMD2, COQ2, COX18, COX6C, COX7A2, CPPED1, CPT1A, CRBN, CREG1, CSNK2A1, CTDNEP1, CTNNB1, CUL2, CXCL10, CYRIA, DAGLB, DAXX, DAZAP2, DCAF12, DCUN1D5, DDX24, DDX6, DDX60L, DENND1B, DERL2, DESI1, DHRS3, DIMT1, DMAC1, DOCK8, DPYSL2, DTX3L, DUS1L, DUSP10, DVL2, EEF2, EEF2K, EGR2, EHBP1L1, EIF2AK1, EIF4E, ELOVL5, EML4, EMP1, ENTR1, ENTREP3, EPB41L2, EPC1, ERLIN1, ERMP1, ERO1A, ESCO1, ETS2, EVI2A, EVI5, EXOSC10, FAM107B, FAM120AOS, FAM177A1, FBXL12, FGFR1, FLCN, FMNL1, FNDC3A, FPR3, FRG1, FRMD4A, FSCN1, FTL, G3BP2, GAPDH, GATD1, GBE1, GBP1, GBP2, GBP3, GCN1, GDI2, GDPD5, GGA2, GHITM, GLRX, GLS, GLUL, GLYR1, GMFB, GNL1, GOLGA7, GOLIM4, GOLPH3, GOLT1B, GOPC, GOT2, GPBP1L1, GPNMB, GPR132, GPR141, GPR183, GRINA, GRK3, GSDME, GTF2E2, GTF2H3, GUCD1, HAVCR2, HBEGF, HDAC7, HDLBP, HINT1, HK2, HLA-DQB2, HMGN1, HMGN4, HPS4, HPSE, HSD3B7, HSP90B1, HSPA9, HSPD1, HYCC2, HYOU1, IDH3A, IFI30, IL10RB, IL15RA, IL18, IL1B, IL1RN, IL2RA, IL4I1, IL7R, INTS13, IPMK, IQCB1, IQGAP1, IRF5, ITGAM, ITGB5, ITPR2, IVNS1ABP, JAK1, JAK3, JOSD1, JUP, KCNMB1, KCTD10, KIDINS220, KLHDC3, KPNA3, KRI1, KRIT1, L3HYPDH, LACC1, LAPTM5, LATS1, LCP1, LGALS3, LHFPL2, LILRB1, LILRB3, LITAF, LMAN1, LMNB2, LNPK, LONP1, LPIN2, LRPAP1, LRPPRC, LRRC59, LXN, LYRM2, MAFB, MAFG, MAN1A1, MAP2K2, MAP3K11, MAP3K14, MAP4, MAPK14, MAPKAP1, MARCKS, MBD2, MBIP, MBNL1, MCFD2, MCL1, MCM7, MCRIP1, MDM2, MED18, MESD, MGAT1, MGLL, MINDY3, MMADHC, MPC2, MPZL1, MRPL11, MRPL18, MRPL3, MRPL30, MRPL40, MRPL50, MRPL53, MRPS27, MS4A7, MTA2, MTF1, MYDGF, MYO1F, MYO1G, NACA, NBPF1, NCF2, NDUFC2, NEMP1, NHLRC3, NINJ2, NLRC5, NMB, NMRK1, NPC1, NPIPB5, NRDC, NRIP3, NSFL1C, NSMCE1, NT5C3B, NTAN1, NUB1, NUCKS1, NUFIP2, NUP54, OAS2, OCIAD1, OLR1, OPA3, ORMDL3, OS9, OSCAR, OSTM1, PAICS, PAPSS2, PARP1, PARP14, PCSK7, PDHB, PDIA4, PDLIM7, PDXK, PEA15, PECR, PEDS1, PGAP6, PHF21A, PI4K2A, PICALM, PIEZO1, PITPNA, PLA2G4C, PLA2G7, PLAUR, PLBD1, PLEKHA7, PLEKHM2, PNISR, POLR2A, POLR2J3, PPIC, PPIG, PPP2R5E, PPP3CB, PPP3R1, PREX1, PROSER1, PRPF40A, PSME4, PSMG1, PSPH, PTBP3, PTGER4, PTMS, PTP4A1, PXDC1, PYGL, RAB31, RAB5B, RAB8A, RABAC1, RAD21, RALGDS, RAPGEF1, RASA3, RASAL3, RBBP9, RBM23, RBMS1, RBSN, RCAN1, RCBTB2, RFC2, RFK, RGS10, RIOK2, RIOK3, RIOX2, RNF145, RNF187, RNF31, RNF7, RPL7L1, RPL8, RPS16, RPS6KA1, RRM2B, RTL6, RWDD4, SAMHD1, SAMSN1, SAR1B, SCAF11, SCARB2, SCPEP1, SCRIB, SDE2, SDF2, SDF4, SDHB, SEC61A1, SECISBP2L, SELL, SEMA3A, SEMA3C, SERINC1, SERINC3, SERP1, SHARPIN, SIGLEC10, SIGLEC5, SIRAL2, SIRPA, SIRT2, SLC15A4, SLC17A5, SLC1A3, SLC23A2, SLC25A32, SLC2A5, SLC35B2, SLC35E2B, SLC39A13, SLC43A2, SLC44A2, SLC5A6, SLC71A2, SLC9A1, SLFN11, SLFN5, SLU7, SMC6, SMG9, SMU1, SMUG1, SNF8, SNRPD3, SNW1, SNX20, SNX27, SON, SPNS1, SPOP, SPPL3, SQOR, SQSTM1, SRC, SRI, SRP14, SRPRA, SRXN1, SSH1, STAB1, STIMATE, STK10, STK17B, STK24, STK40, SUPT16H, SYMPK, TADA3, TARP, TBC1D10B, TEP1, TFRC, TGM2, THAP4, TKT, TLR4, TM9SF1, TMBIM4, TMED5, TMED9, TMEM127, TMEM131, TMEM170A, TMEM33, TMEM87B, TMEM9, TMPO, TMSB10, TMT1A, TNFRSF10B, TNFRSF1B, TNFRSF4, TNIP1, TNK2, TNPO3, TNS3, TOB2, TPD52L2, TPP1, TPR, TRABD, TRIM14, TRIM65, TRMO, TRMT2A, TRPM7, TRPT1, TSLIG1, TSPAN3, TSPO, TUBB, TXN, TXNDC15, UBA2, UBE3C, UBQLN1, UBR1, UBTF, UNC13D, UQCR11, URGCP, USP22, USP4, VDAC2, VEZF1, VPS26A, VPS26C, VPS39, VPS53, VPS9D1, WDR1, WDR26, XPO5, YME1L1, YWHAB, YWHAG, ZBTB24, ZC3H13, ZC3H3, ZDHHC3, ZFAND3, ZFP36L2, ZNF100, ZNF438, ZNF496, ZNF638, ZNF770, ZNFX1, ZNG1A, ZP3
